Gene lists read by software from the paper's tables and supplementary files (Rummagene). Names were converted to human gene symbols, whatever the organism studied; row order is not kept.

Genes (962): HERC2, BLTP1, LILRB1, ATG2A, CGNL1, TDRD1, COL11A2, ZZEF1, FSTL5, COL4A5, GRIK3, MUC2, ZNF560, GRIN3A, ILDR1, DPP10, INSRR, TRPC4, PLEKHA7, CUL9, MAP2, OR4M2, CHGB, GFRAL, NRXN3, DOCK11, NLRP8, MEGF8, ATP8B4, MXRA5, TP63, PCDHA3, SLC8A3, THSD7A, CFHR5, SPEF2, KCNH6, NBAS, LMO7, DCHS2, COL14A1, F8, COL24A1, DNAH5, PRRC2A, RFX6, CACNA1S, TRPC7, NLRP10, VPS13B, DGKB, CACNA1B, UGT3A1, ATR, ANKRD30A, PTPRZ1, TEK, DSC3, TNXB, DCDC1, PKD1L1, MME, RYR3, ACSS3, COL5A3, FREM1, VPS13A, MYCBP2, FRMPD1, CILP2, KIF4B, ASPM, EPG5, UBR5, FLG2, ZNF229, PHLDB2, SLCO1B3, TDRD5, FLNC, SLC9A2, HCRTR2, MEGF10, ELOA2, EPHB2, TEP1, CSF2RB, CUBN, SLC9A4, ARHGAP29, NLRP9, COL28A1, CHD5, MYH11, ITPR1, NELL2, ATP13A5, ADAMTS10, PLCZ1, NPAP1, ADGRL2, CDH23, HECW2, LY75, F5, TPTE, LYST, SIPA1L3, PCSK5, SLIT2, PTCHD3, ADAMTS19, CACNA1E, PCDHGA1, PCDHA8, TENM3, CAPN13, KIAA1210, FAT3, BMPER, PRDM9, DMXL2, DSG2, SACS, TNN, MAP1A, HECTD4, VPS13C, SORCS3, SACK1B, CACNA1A, FUT9, DNAH1, COL9A1, CDH12, ACE, HECW1, TNR, RGS22, CREBBP, CDH8, NUP210L, FRMPD2, ATP10D, KIAA1217, SPEN, NLRP3, FAT2, VWF, KMT2C, BIRC6, CD163L1, ATP10B, PEG3, PAPPA2, SPTA1, UGT2B15, FSIP2, DISP3, UNC13A, SPINK5, SRRM2, ACSM4, ERBB4, DLG2, FGD5, AMER3, DOCK8, MOV10L1, RGS7, DOCK4, GALNT13, SLC15A2, WDR49, ALK, MUC4, COL15A1, HNF4G, TNC, RIMS2, GLRB, ADCY1, RP1, TCHHL1, EPHA3, KCNH7, UTRN, DCC, DSG3, DNAH10, PTPRC, PCDH17, RANBP2, TMC5, ZNF711, ZNF99, SAMD9L, COL27A1, MAP3K9, CNTNAP5, PRLR, XIRP1, DOCK2, SNAP91, FRMPD4, ZNF804A, SNCAIP, GRID2, MGAM, DSC2, UNC5D, ARPP21, COL1A2, CACNA1I, CHD8, SEMA3E, CCDC178, LRRIQ3, SPEG, FLT4, SYNE2, ADH1C, USH2A, ERC2, PKDREJ, ZNF536, KMT2D, GPR179, PCNX2, SDK2, ABCA4, NCAN, UNC79, TP53, CRB1, ZEB1, CDH4, MTUS2, ZNF676, MCTP1, DMD, FN1, MROH2B, HCFC1, DNAH17, THSD7B, LAMB4, CPED1, PKHD1L1, EVPL, HELZ2, MERTK, NFASC, C8A, ADAM7, ROBO2, ITGA7, MAP3K5, PRRC2C, AHNAK, BSN, ZIM3, AGBL1, SLITRK3, DSG1, NPC1L1, FBN1, ARAP2, ACSM2B, GALNT17, LRFN2, TLN2, LRP1, PLCL2, MYPN, ZBBX, ARHGEF17, CUX2, NCKAP5, NLRP5, GRIA1, MCTP2, POF1B, CCDC158, TPTE2, RGPD4, LAMA3, C2CD3, ADCY8, FAT1, CEP350, ADAMTS20, PCNT, ALMS1, LRRIQ1, CASR, CFAP54, TENM2, SLC22A9, CELSR1, USP29, HIVEP3, A1CF, ANK3, ABCC3, HEPH, ZNF831, ANKHD1, NAV3, ABCC9, DNAH2, SDK1, SEZ6L, CACNA1H, NLRP2, UGT2A3, TACC2, NBEAL2, CR1, NOS1, COL5A1, PRUNE2, PCARE, SELP, TSPOAP1, KALRN, ADGRG4, CTNNA2, UBR4, PCDHB3, FBN3, MYH4, SLC5A8, MYH7, IGSF10, MIA2, TMEM200A, ABCA13, CORIN, BRINP2, ADCY10, DNAH8, TAF1L, CSMD3, PTEN, ZSWIM2, MYO15A, DNAH9, KDR, TRIOBP, ASH1L, FER1L6, SLC9C2, PLCH1, RIMBP2, SZT2, DYSF, SCN5A, CAD, RNF213, TMEM132B, COL6A3, UGT2B28, PKD1, PXDN, SLC4A10, CTNND2, SPTB, SERPINB3, ZFPM2, CDKN2A, PTPRO, DYNC1H1, MYO3B, WDR72, ZDBF2, NME8, OBSCN, CPXM2, MARCO, MYH6, DOCK9, WDFY3, TRPC5, PZP, FAT4, LTBP1, DSCAML1, SHROOM3, LCT, MYO1F, SRGAP3, PDE4DIP, CNTN6, ST6GAL2, SPAG17, STXBP5L, CACNA1D, NLRP12, USP6, RPGRIP1, NLRP4, KCNQ5, PLXDC2, COL5A2, CNTNAP4, DAB1, CHD7, SCN1A, SPATA31E1, ADAMDEC1, ABCC6, MSR1, LIMCH1, SETD1A, ADAMTS7, MAGEC3, COL4A1, CENPE, CDH10, OSMR, CFAP58, SLCO6A1, SCN10A, SVEP1, SAMD9, COL17A1, MUC3A, ADGRB3, ATP1A3, PLCG2, NYAP2, ADAMTS9, SIGLEC1, RYR1, MGA, DSCAM, NF1, PLB1, PRB2, BRAF, DLG5, ANK2, DOCK3, PRDM16, CPAMD8, PDE1C, SCN11A, NOTCH3, EYA4, FBXO40, MORC1, COL6A6, GRIN2B, APOB, GABRG1, ZFYVE26, KLHDC7A, EPPK1, COL1A1, TSHZ2, NBEA, RELN, CYP2C19, DIDO1, SPHKAP, FBN2, PTPRN2, OR51S1, TENM1, NRK, POTEE, ABCB11, TPO, LRP1B, OTOGL, PLG, MAGI2, SALL3, MYH8, CPS1, NEBL, KIF21B, CARD11, CRYBG1, MUSK, CASS4, CDH18, C8B, SLC38A4, ATP8A1, TRPM6, POTEG, ABCA12, EXPH5, MED12L, CYP2C9, GRIN2A, ATP2B2, TBX15, MYO3A, SYNJ2, PKD1L2, RIMS1, PTPRF, MYH2, PTPRD, PDE1A, DLEC1, OR4A15, ADAMTSL3, THBS1, OR4K1, MYH13, CD163, COL4A2, COL12A1, ATRNL1, LAMA5, APC, WNK3, TTN, A2ML1, COL19A1, HEPHL1, SALL1, FCGBP, PCDHB5, EFCAB6, CDH6, TLL1, ZNF804B, BCLAF1, SH3RF2, PCDH18, HIVEP1, CEMIP, ALPK3, ANK1, PCDHA6, YLPM1, RPTN, NTRK3, DDX60, HDC, COL4A4, COBL, ICE1, ADAMTS18, FREM2, PI4KA, IL7R, FRYL, MYBPC1, MTCL1, SCN7A, FMO3, MYOM1, ACACB, PCLO, NEXMIF, LRP2, C3, CFAP65, JCAD, GCN1, HRNR, CNTN1, TNNI3K, BMP5, DMBT1, ZFHX3, FLNB, CYP2C8, MYO16, TRHDE, KMT2A, STK31, NCOR1, MECOM, KIF2B, PTPN13, ROS1, CFAP47, HIVEP2, ANO4, PATJ, TMEM132D, PLCE1, CNTN4, ITGAD, ARID2, MYO7B, COL21A1, EPHA7, RNF17, MAGI1, SLC12A5, TRIO, PLA2R1, HERC1, AKAP6, SETBP1, MAST4, SPATA31H1, TIE1, CFHR4, CLCN1, CNTN5, COL22A1, CATSPERB, CHL1, ST18, PCDHA1, FYB2, FCRL5, VPS13D, PLCB1, OGDHL, FLG, COL20A1, DPYD, CENPF, SYNE1, EML5, SHROOM4, CNTNAP2, CACNA1G, GPC5, ZNF423, OTOF, MYOCD, ZNF479, ATP13A4, CFTR, ABCB1, PRKDC, PCDH15, NCKAP1L, TG, MYH1, PGK2, ACSM2A, CYP2C18, ITGA8, MAP3K21, FAM47A, TRRAP, IGSF9B, CNOT1, PPFIA2, C6, NLRP11, SYNPO2, MBD5, MPP7, MTOR, FRAS1, TRANK1, KIF1A, NLRP7, GLIS3, TEX15, CACNA2D3, A2M, NUP210, NLRP13, AXDND1, COL2A1, COL8A1, ADGRV1, KCND2, PTPRB, PCDHB8, ADAM28, TENM4, CCT8L2, ZNF462, ADH1B, DUOX2, GPRC6A, PHKA1, F13B, DOCK10, DST, FRMPD3, KIAA1549, GLI2, LAMA2, ABTB3, MUC17, TTBK1, MYH15, LILRB4, ADAM2, SEC16A, HYDIN, KEL, FLNA, COL3A1, DYNC2H1, ADAMTS14, ASXL3, UGT2B4, HTT, GRIA2, ACACA, XDH, LPA, MCF2, HCN1, KCNB2, PCDHA5, EPHA6, KCNH5, PDE3A, DNAH3, NCOR2, PLXNB1, GRM6, CWH43, GIMAP8, RGPD3, KIAA0319, USP9X, HUWE1, PAK5, DGKI, SCN2A, KCNT2, RP1L1, MYOM3, SPOCK3, IQGAP2, DSP, GRM3, AHNAK2, KLHL13, FILIP1, PIK3C2G, VWA3B, SLITRK1, HDAC9, FAM135B, PPP4R4, GHR, KCNQ3, MYO18B, LILRA1, ADGRF5, CSMD2, C7, PCDHB7, TRPC6, PLXNA4, SERPINI2, SP140, USP34, CCDC88C, ABCA8, CFH, ATP7B, POLQ, PKHD1, AKAP9, BRINP1, FRY, ABCB5, ANGPT1, ZNF208, ENAM, TIAM2, ANKRD11, ADGRL3, MACF1, THEMIS, ADAMTSL1, BRINP3, NLGN4X, MUC16, REV3L, PIKFYVE, MDN1, FMN2, ADAMTS2, IMPG1, PXDNL, ALPK2, KL, PARD3B, FAM47C, EGFLAM, HMCN1, PPP1R9A, CMYA5, SGSM1, SPTBN5, MYO5B, DDX60L, MUC5B, DOP1B, PDZD2, MYLK, LTBP2, XIRP2, LIFR, GRM7, CSMD1, ODAD2, ADGRL4, VWA8, PCDHAC1, ENPEP, ARFGEF3, FASN, ITGB4, GABRA6, BPTF, STYXL2, SCN4A, ADAM18, NETO1, RUNX1T1, KCNB1, SLC44A5, NRAS, ACAN, ARHGAP44, TET1, CHD6, MRC2, SIPA1L1, CTNNA3, BRCA2, AOX1, MYOF, GK2, EP400, PAPPA, GRM8, GRIK2, NOTCH4, SMARCA4, CLSTN2, SCAND3, ZNF385D, VCAN, LEPR, DNAH11, NALCN, ZAN, SORL1, NDST4, CDH9, STAB1, SLC8A1, RYR2, NRXN1, TRPM2, UNC13C, LAMA1, DSG4, DICER1, COL4A6, USP26, NELL1, MICAL3, PCDHB1, TANC2, CNGB3, PCDHB4, CDHR2, ERICH3, CCNB3, SRCAP, ZFHX4, KMT2B, TECTA, MAGEC1, LRBA, TAS1R2, PLCB4, POM121L12, CELSR3, SLC27A6, LRRC4C, GUCY2C, NWD1, PSG9, NLRP14, THSD4, MYOM2, NID2, ITGA4, SHANK2, SCN3A, RBP3, PREX2, STON1-GTF2A1L, CILP, DSC1, NIPBL, PLEC, GTF3C1, NYNRIN, ADAM29, FLT3, GPR158, PPP1R3A, COL4A3, LRRC7, ASTN1, TRPV5, CCDC141, SYT10, ASTN2, CDH7, SI, SCN9A, FLT1, DSPP, COL7A1, HSPG2, CR2, SCN8A, FGA, SLC4A8, STAB2, MYO9A, LRRK2, KSR2, NLRP1, EGF, SLIT3, COL11A1, MYT1L, NEB, DNAH7, PMFBP1, CACNA1C, ADAMTS16, GRID1, SEMA5B, SYCP1, ABCA6, NUTM1, LIPI, FGFR2, ADAMTS12, DENND3, SPTBN4, NPHS1, SLC9C1, IGSF1, PTPRK, FNDC1, TRERF1, ANO2, PTPRT, TLR4, KANK4, SYT16
Column: MOL2-19-329-s002.xlsx-Unique_mutated_genes-Unique_mutated_genes_Human

Genes (177): NBEA, TG, KCNB1, PDZD2, DMD, PTPN13, GRID2, EPHA6, CSMD3, FLNA, FAT1, PZP, TAS1R2, NCKAP5, PTCHD3, TRRAP, CDH7, ABCC6, ENAM, GRIN2A, SVEP1, MYBPC1, MYO16, PCLO, IGSF9B, OBSCN, PREX2, SNCAIP, LRBA, ANK2, UNC79, APOB, WNK3, USH2A, ABCA6, TTN, TNN, PLA2R1, PLCB4, DOCK3, DNAH17, EGFLAM, MYH7, SPTBN4, PARD3B, FMN2, TMC5, COL4A6, DNAH10, MYH15, COL11A1, PTPRD, DNAH8, RIMS2, ATP8B4, AOX1, NIPBL, DOCK8, ST18, TIAM2, CENPF, COL5A1, TDRD5, COL4A3, COL1A1, FAM135B, PTPRC, ZAN, FNDC1, A1CF, PKD1, TBX15, USP26, SYNE2, FRMPD1, SLC8A1, VPS13D, SDK1, KCNT2, RUNX1T1, THSD4, LTBP2, MYPN, SPTA1, ABCA12, CEP350, ASPM, MUC5B, SYNPO2, BPTF, TRPC5, MYOM2, SYNE1, TPTE, CSMD2, CACNA1E, TRIOBP, MYH1, DOCK10, MGA, DCC, F8, BRAF, DNAH1, SLC38A4, ADAM18, FAT4, HCFC1, CR2, ADAMTS9, IQGAP2, CACNA1I, CNTNAP2, CHD7, ZSWIM2, KMT2D, DMBT1, COL12A1, ARPP21, NBEAL2, CATSPERB, FASN, PKDREJ, CLSTN2, PKHD1L1, MAST4, FREM2, LRFN2, VPS13B, LAMA2, PKD1L2, POF1B, MYH13, USP34, AMER3, RIMBP2, TET1, ADCY8, NLRP12, FREM1, PCDHB4, CPED1, KCNH7, LRP1, GRIN3A, TRERF1, ATP7B, NUP210L, SZT2, RYR2, PRKDC, RP1L1, COL3A1, MCF2, TNC, MAP1A, SLC44A5, CCDC141, HTT, CMYA5, BSN, CNTN1, CFH, RYR3, CCDC158, PTPRT, PPFIA2, MYH6, SLC9C1, CILP, SYNJ2, PLEC, NETO1, C2CD3, MACF1, CUL9, FLNC
Column: MOL2-19-329-s002.xlsx-Unique_mutated_genes-177_common_genes

Genes (531): COL5A1, GDF15, IRS1, GDF11, PRDM7, TOR4A, GPRC5C, GPRC5A, SOX6, SH3PXD2A, ACP5, CADM3, JUP, PCDH7, SERPINB7, AMIGO2, PPARGC1A, LOXL2, GFRA1, VAT1, PHLDA2, SLC8A1, SLFN11, HHEX, TOX, COL9A1, WNT5A, NELL1, MFAP3L, EHF, KCNMA1, ZNF704, COL11A2, PCSK6, ID4, ATP8B1, STC2, SORL1, BMERB1, KIAA1755, SMAGP, TGFA, TSPAN7, TNFAIP2, PRUNE2, KCNN4, F2RL1, GREB1, DNAJA4, TLR4, RUNX3, BCHE, MAPK4, IL4R, ALDH1A3, TSPAN13, LRGUK, CTSS, FLNC, TMEM47, APOC1, TWIST2, F2RL2, ASPNAT, FAT3, CARD11, FAM135B, PODXL, MOB3B, RFTN2, CD163L1, ELFN2, PKP2, BMAL2, SCUBE2, CCDC69, BASP1, CPA4, OPRD1, MYO1D, SERTAD4, CELF2, HAS2, TMCC2, IGFBP6, KRT18, FAT4, NMT2, MT2A, LAMA1, SPOCK1, CTTNBP2, FLT1, SEMA3E, CARD14, COL13A1, CORO6, CDH13, ABCA6, CDH4, EBF3, DOCK5, ZDHHC2, PDGFC, SOX2, CHST2, ABCD1, RUNX2, MBP, IL11, STRA6, NRXN3, NRP1, ARL4C, OGDHL, SLC16A2, TNFSF18, BCL2A1, GDNF, HPS4, CX3CL1, ANKRD1, SCN5A, TOX2, CAV1, FMN1, COLEC10, GYG2, PLA2G7, EPHA5, SPRY4, GALNT6, P2RX7, MITF, INPP4B, RRAGD, TMC6, RAB38, NES, SOD3, PRSS33, UBAP1L, AIM2, LGALS3, FAM171A1, KCP, CYP2S1, PRDM1, STK32B, VGF, LRRC15, ABCB5, MARCHF4, CCDC88C, EFNB2, LXN, NRG3, ZDHHC11B, PXYLP1, ADCY1, NTNG1, FAM20C, INSYN2B, SPRED3, KCNAB2, HRH1, NALF1, PBX1, ATP6V0D2, ST8SIA1, MUC5B, LAMC3, GRK3, PLAC8, NAV2, CD96, ODAD2, LGI4, FAM174B, TDRD3, S100A2, ANTXR2, LAMA4, SOX9, KAZN, TBC1D7, TNFRSF12A, TYRP1, TPPP, CREB3L1, TUBB4A, BNC1, COL4A1, REN, FCER1G, ZNF467, PLXNC1, ATP6V0A4, VIT, CLCF1, ZNF469, EML1, ID1, DIPK1C, PCSK5, VASN, GAS7, PLAU, SLITRK6, TBC1D2, CHL1, PCDH1, CITED1, FAM167B, TMEM40, PI15, MMP15, NUAK1, GPRC5B, FYB1, RAPGEF4, GYPC, DENND2D, GAS6, SCNN1A, SCRG1, CADM4, PLAUR, FREM2, NSG1, TMEM184A, CLU, MCAM, CRIP2, LGI3, PSG4, BEST1, GFOD1, SLC24A5, QDPR, PSG5, CYB5R2, PDGFRB, ABTB3, ADAMTSL1, CCL2, PLAGL1, SAMD12, MERTK, QPCT, ARHGAP29, ANO4, EGFR, SLC2A1, FJX1, FOXA1, STX1A, DPYD, RASSF3, SH3RF2, VEGFC, TNFRSF14, IL31RA, FCGR2B, CCDC171, RAMP1, SFN, PAWR, FERMT1, H2AJ, ZNF185, OLIG2, ANGPTL4, LAMB3, TRERF1, WFDC1, SLIT2, SAMD11, GLIS2, ALDH1A1, DSE, FREM1, DKK1, CHCHD10, UGT2B7, CADM1, PXDN, RGS12, CEACAM1, PHACTR1, LRRTM4, IL16, MAMDC2, TBL1X, MGST1, PKIA, SLC14A1, LDB3, AKR1C3, TTYH2, TBC1D16, NTN4, MCC, MAT1A, SLC27A3, CPN1, RENBP, FOSL1, BIRC7, MYEOV, APOLD1, IGFN1, DRD2, XYLT1, PRKCB, DOCK2, PRR5, C12orf75, SPOCD1, SEPTIN4, PTX3, DEPDC7, ERRFI1, PLA1A, OCA2, LOXL3, ADCY2, TMEM171, TPBG, NR4A3, PLEKHH1, TSPAN10, PADI3, SLC38A4, MPP4, DMBT1, GATA2, PFKFB2, UCP2, TYR, NPR1, SECTM1, CHCHD6, GPR176, GDA, KRT80, PLBD1, ACSL5, SORCS1, CDH3, PAPPA, TCAF2, TLE4, CNN1, ITGB8, ADAM23, MYO10, AKAP19, CSRP2, LYPD6B, GLI2, VIPR1, PMP2, CDK5R1, SLC16A6, GOLGA7B, LDOC1, KISS1, FBLIM1, CLMP, NTM, PRSS23, GHR, CDH1, EPHB3, HES7, SLC5A4, PDE3B, APOE, CCDC9B, TTC39A, RLBP1, AXL, ABCA8, NEGR1, F3, GAPDHS, THSD4, TFAP2C, CA14, CRIM1, RAP1GAP, CEMIP, AGMO, AR, NGEF, SACK1H, ANXA1, MLANA, DAPK1, ITGA2, KRT81, IGSF11, ENTHD1, SLC16A14, SLC7A8, ASAH1, SLC24A3, RNLS, GLIPR1, BST1, SQOR, GALNT3, VEPH1, BDNF, HSD17B14, LOXL4, C11orf96, MAP1LC3A, IER3, CAPG, SEMA6A, CHN2, RNF144B, IRX6, TMEM200A, SYNPO, PLEKHA6, DIO2, JUN, AJUBA, PMEL, IL1B, NMNAT2, ANK2, LINGO1, SYT1, PITX1, BCAS3, ITGA3, ADGRG1, PTPRZ1, FXYD3, RAB27B, ASB2, TRIM63, LSAMP, DCT, ESRP1, INHBA, PSG9, CDYL2, ST8SIA5, PRICKLE2, ROBO4, RNASE1, HMOX1, FEZ1, BMP2, SLAMF7, SELENBP1, SULF1, FZD2, CITED2, ANKRD30B, STK32A, STAC, SLPI, FOXC2, GPNMB, PMEPA1, FLNB, GJB1, SEMA3B, FOXF1, PHLDB2, KRT86, DSTYK, PYCARD, TGFBI, CACNA2D3, GPM6B, GNPTAB, ST3GAL6, SDK1, IRF4, DUSP15, SHISA2, SLC35F1, ZIC2, STXBP6, KLF15, BAALC, MECOM, CARD10, SERPINA5, COL12A1, CALB2, GATA3, ABCC3, CHST1, IL12RB2, KRT7, SFRP1, CCL18, IL7R, HTR2B, CFAP61, CXCL8, FMNL1, MT1E, CAPN3, NRG1, ABCG2, CDK15, NKAIN4, SLC12A8, S100A6, MICAL2, GAB2, ATP10A, CCN1, GPR143, TRPM1, SIRPA, GRIK2, SACK1G, KRT8, TPM1, SLC45A2, LAMA5
Column: MOL2-19-329-s001.xlsx-melanocyte_dediff_signatures-Subtype_Signatures

Paper: PMC11792986
